Gene lists read by software from the paper's tables and supplementary files (Rummagene). Names were converted to human gene symbols, whatever the organism studied; row order is not kept.

Genes (14): ALX3, ATG14, CACNA1I, CDH11, FEZ2, KIF2A, MSI2, NLGN4X, PLEKHN1, RIMS4, SLC30A9, TBCEL, UBTF, ZFYVE28
Column: EVL3-2-22-s001.docx-2-Gene
Caption: Table S1. CEGMA and BUSCO results for the Berthelot's pipit genome assembly. Table S2. Nucleotide diversity across groups of Berthelot's pipits and tawny pipits. Table S3. Outlier SNPs with PIP > 0.1 in BSLMM analyses for bill length and malaria in the "Berthelot's" dataset Table S4. Outlier SNPs from Eigenvector 2 of EigenGWAS analysis. Figure S1. Nucleotide diversity in Tawny pipits and Berthelot's pipit archipelagos Figure S2. Cross‐validation (CV) error for K = 1 to K = 13 clusters, calculated by Admixture analysis of Berthelot's pipit populations Figure S3. Admixture analysis at K = 7 to K = 13 clusters for Berthelot's pipit Figure S4. Pairwise genetic distance in relation to geographical distance across Berthelot's pipit populations in the Canary Islands Figure S5. The relationship between BSLMM outlier SNP pairwise F ST and A) pairwise genome‐wide F ST; and B) pairwise geographic distance between all pairs of Berthelot's pipit populations Figure S6. Genetic associations with tarsus length. Figure S7. Genetic associations with malaria and bill length in the "Berthelot's" dataset Figure S8. Selection across archipelagos. Figure S9. Region of interest for bill length on chromosome 5 Figure S10. Individual observed heterozygosity averaged across SNPs taken from EigenGWAS outliers (candidate regions ‐ see main text) versus the rest of the genome (non‐candidate regions) Figure S11. Linkage disequilibrium between all pairs of outlier SNPs from EigenGWAS Eigenvector 1 and malaria BSLMM analysis  Click here for additional data file

Genes (11): AP5M1, CSE1L, DLAT, GPATCH8, GSS, MAP3K14, MYO1D, PREX1, SNX29, VPS50, VSIG4
Column: EVL3-2-22-s001.docx-3-Gene

Paper: PMC6121843
